Paper: PMC13668850
Gene lists read by software from the paper's tables and supplementary files (Rummagene). Names were converted to human gene symbols, whatever the organism studied; row order is not kept.

Column: v1.xml-TABLE_1-Gene
Genes (78): KCNQ1 BAG3 PALB2 STK11 COL3A1 MUTYH CASQ2 TTR CALM3 VHL BRCA2 MYL3 TTN CALM2 PLN MYL2 SDHD BMPR1A LMNA NF2 PCSK9 MYH7 ACTC1 SDHC TMEM127 TSC2 PTEN TNNT2 DES TNNI3 RYR1 FBN1 RBM20 TSC1 DSG2 TMEM43 APOB RPE65 TGFBR1 ENG MYH11 MSH6 PMS2 HNF1A DSC2 KCNH2 TNNC1 HFE FLNC CALM1 DSP MSH2 PKP2 MYBPC3 TRDN TPM1 ATP7B TGFBR2 MLH1 RET SDHAF2 LDLR MEN1 RB1 RYR2 APC CACNA1S SMAD4 TP53 MAX ACTA2 ACVRL1 SMAD3 PRKAG2 SCN5A BRCA1 SDHB WT1

Column: Table1.xlsx-Pathogenic-likely_pathogenic-Unnamed_0
Genes (48): DSC2 BAG3 BRCA1 SMAD4 MYH11 MYL2 DSG2 SDHAF2 DES ACVRL1 FBN1 RYR2 TGFBR2 SCN5A PCSK9 PLN APC TMEM43 MSH6 TMEM127 RB1 MYBPC3 MEN1 HNF1A MLH1 SDHB TNNI3 TTR APOB WT1 PKP2 CACNA1S RET PMS2 LDLR HFE FLNC DSP ACTA2 SDHD KCNQ1 PALB2 MYH7 TTN KCNH2 BRCA2 MSH2 NF2

Column: Table1.xlsx-VUS-Unnamed_0
Genes (18): SCN5A FBN1 TSC1 MEN1 PTEN RYR1 SMAD4 FLNC LMNA TGFBR1 SMAD3 MYH7 RYR2 ACTA2 BMPR1A ACVRL1 MYH11 COL3A1
